Paper: PMC9648731
Source: Rummagene, which extracts columns of genes from supplementary tables. Genes are given as human symbols even where the study used another organism, and not in the table's order.

Column: pone.0276505.s008.docx-0-Genes_underlying_enrichment
Caption: **S3 Table**  Genes underlying each module enrichment in Fig 5.(DOCX)  Click here for additional data file
Genes (18): ABCA6 CCNB2 CDT1 CEP55 CXCL10 DTL E2F2 EDN1 IFIT3 IGK OAS1 PRRG4 RSAD2 SGPP2 STAT1 TNF TNFRSF17 TPX2

Column: pone.0276505.s008.docx-0-Genes_underlying_enrichment_1
Caption: **S3 Table**  Genes underlying each module enrichment in Fig 5.(DOCX)  Click here for additional data file
Genes (16): ABCA6 ADAM28 BLNK CCNB2 CDCA5 CEP55 CXCL10 DTL IGK KLHL14 OAS1 OAS3 PRRG4 RRM2 RSAD2 TPX2

Column: pone.0276505.s008.docx-0-Genes_underlying_enrichment_2
Caption: **S3 Table**  Genes underlying each module enrichment in Fig 5.(DOCX)  Click here for additional data file
Genes (10): ASPM CDT1 E2F2 KIF18B KLHL14 OAS3 PBK PRRG4 RRM2 RSAD2

Column: pone.0276505.s008.docx-0-Genes_underlying_enrichment_3
Caption: **S3 Table**  Genes underlying each module enrichment in Fig 5.(DOCX)  Click here for additional data file
Genes (7): ADAM28 CDT1 CXCL10 LAMP3 PBK TNFRSF17 UHRF1

Column: pone.0276505.s006.docx-0-TBDN-NEG
Caption: **S1 Table**  List of genes in the intersections of the Venn Diagram in S1 Fig.(DOCX)  Click here for additional data file
Genes (22): ABCA6 CCL23 CLGN CMPK2 IFIT5 IFNB1 IL36G LAMP3 OAS1 OAS2 OAS3 PRRG4 RSAD2 RTP4 SAMD9L SGPP2 STAT1 SYNPO2 TFPI2 TRIM5 TSLP XAF1

Column: pone.0276505.s006.docx-0-TBDN-POS
Caption: **S1 Table**  List of genes in the intersections of the Venn Diagram in S1 Fig.(DOCX)  Click here for additional data file
Genes (18): CAV1 CCNA2 CELF2 CEP55 COBLL1 HS3ST3B1 LRRC8C MKI67 NSUN7 POLR1F S100Z SLC27A2 SLC2A5 SV2C SYTL3 TCF12 UBE2QL1 ZNF215

Column: pone.0276505.s006.docx-0-TBT
Caption: **S1 Table**  List of genes in the intersections of the Venn Diagram in S1 Fig.(DOCX)  Click here for additional data file
Genes (70): ABCA1 ABTB2 ADAMTSL4 AFF3 AKT3 APOL6 AVL9 BACH2 BBX BHLHE41 C2CD4B C5AR2 CCR2 CD274 CD38 CDT1 CHPT1 CLDN23 CLIC2 COCH COL4A4 DLGAP5 DOCK9 E2F2 EIF2AK4 EIF4E EMP1 ESR1 ETS2 FCRL5 GEN1 ICAM1 IFI6 IFIT2 IL6 KCNH8 KCNQ5 KDM3A KMO LAG3 LGALS3 LMBRD1 LUC7L3 MCTP2 MS4A4A MUC6 MXD1 NLRC4 OASL PPARGC1A PROM1 RIN2 RNF144B SDHD SF1 SHCBP1 SOCS3 SRSF1 SRSF4 SSPN STRBP TACSTD2 TEX9 TP63 TPX2 TSHZ2 UPB1 USP9Y VMO1 ZFY

Column: pone.0276505.s006.docx-0-TBDN-NEG_TBT
Caption: **S1 Table**  List of genes in the intersections of the Venn Diagram in S1 Fig.(DOCX)  Click here for additional data file
Genes (9): CFB CXCL10 EDN1 FJX1 IFIT3 NEURL3 SPRED1 TNF TRMT2B

Column: pone.0276505.s006.docx-0-TBDN-POS_TBT
Caption: **S1 Table**  List of genes in the intersections of the Venn Diagram in S1 Fig.(DOCX)  Click here for additional data file
Genes (25): ANK3 ASPM ATP8A1 BIRC5 BLNK CDCA5 FBXO22 FBXO32 GLDC IGK KIF18B KLHL14 LRRC2 MIA2 MPV17L PCLAF PIP5K1B PTPN9 RPS27 RRM2 SEPTIN7 SH3GL3 SLC38A9 TNFRSF17 UHRF1

Column: pone.0276505.s006.docx-0-TBDN-POS_TBT_TBDN-NEG
Caption: **S1 Table**  List of genes in the intersections of the Venn Diagram in S1 Fig.(DOCX)  Click here for additional data file
Genes (9): ADAM28 AOPEP DLG1 MZB1 PSMG4 SLC6A16 TTLL5 ZCCHC7 ZHX2
